Gene lists read by software from the paper's tables and supplementary files (Rummagene). Names were converted to human gene symbols, whatever the organism studied; row order is not kept.

Genes (8): VEGFA, CNTF, IGF1, BDNF, NGF, NTF3, NTF4, GDNF
Column: main.nxml--Growth_factor
Caption: 65, 66, 67, 68, 69, 70, 71, 72, 73, 74, 75, 76, 77, 78 (**Table 2**)  Main neurotrophic factors used in peripheral nerve repairNGFBDNFNT-3NT-4/5GDNFCNTFIGFVEGF

Paper: PMC4799329
